Gene lists read by software from the paper's tables and supplementary files (Rummagene). Names were converted to human gene symbols, whatever the organism studied; row order is not kept.

Genes (827): ABAT ACAT2 ACP7 ACR ACSF3 ACTR6 ADAMTS13 ADAMTS14 ADCK1 ADCYAP1 ADGRB2 ADGRF3 ADGRF5 ADGRG1 ADGRG3 ADM ADORA2A AGAP2 AGXT AHRR AIRE AKAP10 AKAP8 AKNA AKT1 ALDH3B1 ALKAL2 ALOX12 ALOX12B ALS2CL ALX3 AMER2 AMHR2 ANGPTL2 ANK1 ANKRD53 ANKRD6 ANKS1B ANXA2R AP1M2 AP2A2 APBA2 APLP2 APOC3 APOD AQP1 AQP3 AQP7 ARHGEF10 ARHGEF10L ARHGEF16 ARHGEF2 ARID1A ARID3B ARK2C ARMH4 ARSI ASB10 ATG9B ATP1A1 ATP2B1 ATP2C2 ATP4B ATP6V0A1 ATXN1 AURKC AXIN2 B3GALT1 B3GNT5 B3GNT7 B3GNT9 B4GALNT3 BAHCC1 BAIAP2 BAP1 BARHL1 BARHL2 BAZ2B BEGAIN BEST4 BHLHE22 BIN1 BLK BMAL1 BMF BNIP3L BOC BPTF BSG BST2 BTBD17 C11orf16 C12orf56 C15orf62 C16orf90 C16orf96 C1orf159 C3orf22 CABP4 CALML6 CAMTA1 CAPG CAPN12 CARD9 CASP2 CATSPERZ CAVIN3 CCDC33 CCDC57 CCDC8 CCDC88B CCL25 CCN4 CD151 CD3D CD4 CDK10 CDK2AP1 CDKN2A CDRT4 CEACAM16 CELF2 CEP164 CEP170B CEP192 CES4A CFAP20DC CFAP410 CHD7 CHRD CHRND CHST14 CILP CIMIP2A CIT CLCNKB CLDN6 CLEC17A CLEC18B CLIC1 CLNK CLSTN1 CLSTN3 CMTM3 CNDP2 CNIH2 COL11A2 COL27A1 COL9A3 COLEC11 COLQ COP1 COQ8A CORO2A COXFA4L2 CPE CRACR2B CRAMP1 CROCC CRYBA2 CRYBG2 CSF2 CSNK1D CTNNA2 CTNNB1 CTNND2 CXCL12 CXCL16 CYP26B1 CYP27B1 CYREN DAO DBNDD2 DBX1 DCST1 DCST2 DDR1 DDX11 DEFB129 DENND2B DENND3 DHX15 DIXDC1 DLEC1 DLG2 DLX1 DMBX1 DMRT2 DMRT3 DMRTA2 DNAH1 DNAJB2 DNAJC5 DNASE1 DNHD1 DNMT3A DNMT3B DOCK1 DOK1 DOK7 DPYSL4 DRAXIN DRD4 DUSP10 DYNC2I2 DYSF EBF4 EDDM3A EDRF1 EFNA1 EFNA3 EFNA4 EGR3 EIPR1 EMILIN1 EN2 ENG ENKD1 ENTPD2 EPB41 EPHA8 EPS15 EPSTI1 ESPN ESPNL ETF1 ETFB EVA1B EVPL EVX2 EWSR1 EXD3 EXOC3L1 EYA2 EYA4 F10 F11 FAH FAM107B FAM13C FAM25C FANCD2OS FAT2 FBF1 FBL FBLIM1 FBLN2 FBXL8 FBXO11 FBXO5 FCN2 FERD3L FEV FEZF1 FGFR4 FHAD1 FLNB FLNC FLRT1 FN1 FN3K FNBP1 FNDC11 FOXB2 FOXD2 FOXD3 FOXD4 FOXD4L1 FOXE1 FOXH1 FOXP2 FOXP4 FREM1 FRMD4B FRMPD1 FRZB FSCN1 FSCN2 FSTL4 FZD1 FZD2 GAD1 GAK GALNT8 GAS6 GATA2 GCK GCM2 GCNT2 GDPD5 GFAP GFI1 GGN GGT1 GH2 GHRH GIMAP7 GJC1 GLB1L2 GLI2 GLUL GON4L GP6 GPBP1 GPLD1 GPM6A GPR68 GPRC5B GRIK3 GRM4 GRTP1 GSN GSX2 GTF2IRD1 GUCA1A GUCA2A GULP1 H1-8 H2BC9 H3C6 H3C7 HABP2 HBA1 HBP1 HDC HES2 HES3 HES5 HES6 HIVEP3 HLX HNF4G HNRNPH1 HNRNPM HOXA1 HOXA2 HOXA4 HOXA9 HOXB3 HOXC12 HOXC9 HPD HPSE2 HSF4 HSP90AB1 HTRA4 IFI27 IFNL4 IGDCC3 IGF1R IGF2BP1 IGF2BP3 IGFBPL1 IL10RB IL16 IL21R INF2 INMT INSC INSRR IPCEF1 IRF4 IRX3 IRX5 ISL2 ISLR ITGAX ITGB4 ITPRIP JCAD JSRP1 KALRN KAT14 KAZALD1 KCNAB2 KCNE1 KCNH2 KCNIP1 KCNK6 KCNN1 KCNQ3 KCP KCTD1 KCTD14 KDM2A KDM4B KDM8 KIRREL2 KLHL21 KLK14 KMT2E KRT18 KRT3 KRT78 KRT8 KRT80 L1TD1 LAMC3 LARGE2 LBX1 LBX2 LCP1 LDLRAD1 LDLRAP1 LFNG LGALS9B LGI1 LHX1 LHX3 LHX5 LHX6 LHX9 LIN28B LIPC LLGL2 LMAN1L LMNA LMO7 LOXL2 LOXL3 LRBA LRIT1 LRRC43 LRRC61 LRRC74B LTA LTBP4 LTF LUC7L2 LY86 LYPD2 MAB21L2 MAD2L2 MAEA MAN2A2 MAP2K3 MAP4K1 MAP7D1 MAS1 MBP MCF2L MDFI MECOM MED24 MEIS1 MEIS3 MEOX2 MEX3A MFAP2 MFF MFRP MICALL2 MINDY4 MLF2 MN1 MNX1 MOGAT3 MPPED1 MPZ MRAP MRC2 MSANTD3 MSMO1 MT1A MT1G MT1H MT1M MTCL1 MUC17 MUC4 MYBPC3 MYEOV MYL3 MYLK3 MYMK MYO10 MYO15B MYO7A MYOM3 MYOZ3 MYSM1 NADK NADSYN1 NAGPA NAGS NAPG NBEA NBPF14 NBPF8 NBPF9 NCLN NCOR2 NDRG4 NES NET1 NEURL1 NEUROG1 NEUROG3 NFAM1 NFATC4 NHSL1 NKX2-3 NKX2-4 NKX2-5 NKX3-2 NLGN2 NLRC5 NMT1 NOC2L NOTCH4 NPC1L1 NPM1 NPR1 NR2E1 NR3C1 NR4A2 NR5A1 NREP NRN1 NRXN3 NT5DC2 NTRK2 NYNRIN OBSCN OCA2 ODAD1 ONECUT1 OPN4 OSBPL2 OSR2 OTP OXCT2 OXR1 OXT P3H2 PACS1 PACSIN2 PADI1 PAPLN PAX3 PAX6 PAX8 PBRM1 PBX3 PCBP2 PCDHGC3 PCIF1 PCNX2 PCSK9 PDCD1 PDE4D PDE6G PDGFRA PDLIM2 PEAK3 PEMT PFN2 PHACTR3 PHGR1 PHKG1 PHOX2A PHOX2B PHRF1 PIP5KL1 PKD1L2 PLAU PLCG1 PLCH2 PLCL2 PLEC PLEKHA6 PLEKHG3 PLEKHG5 PLEKHG6 PLEKHO1 PLXNB2 PLXND1 PNPLA7 POFUT3 POLL POU2AF1 POU4F1 POU5F1 PPFIA4 PPM1J PPP1R3G PPP2R2A PPP2R5C PPY PRAC2 PRDM12 PREX1 PRKAG2 PRKAR1B PSD4 PSEN1 PSG11 PSG7 PTAFR PTAR1 PTGR3 PTK2 PTMS PTPRF PVALB PYY RAB1A RAB37 RADIL RANBP9 RAPGEF1 RAPGEFL1 RASGEF1C RASGRP2 RAX RBM17 RBM24 RBM39 RBM5 RCN1 RDH8 REXO1 RFX4 RGMA RGS12 RHO RIGI RIN1 RNF180 RNF186 RNF39 RPH3AL RPL3L RPL5 RPN2 RPS6KA1 RPTOR RTP3 RYR1 SACK1A SARDH SARM1 SART3 SATB2 SCML4 SCN4A SCN5A SCNN1D SDC2 SDHA SEBOX SEC16A SEMA4D SEPHS1 SERPINB9 SERPINE2 SFI1 SFMBT2 SFRP1 SFXN5 SGSM1 SH3D19 SHF SHH SHISA2 SHISA7 SHOX2 SIGLEC1 SIGLEC15 SIM1 SIRT2 SIX2 SKAP2 SLC12A4 SLC13A5 SLC16A5 SLC19A3 SLC1A2 SLC1A7 SLC20A2 SLC22A2 SLC25A25 SLC2A9 SLC39A5 SLC45A4 SLC47A2 SLC4A1 SLC5A10 SLC6A2 SMAD3 SMAP2 SMARCA4 SMO SMTNL2 SND1 SOAT2 SORBS3 SOWAHC SOX17 SOX5 SOX7 SP6 SP8 SP9 SPATC1L SPIDR SPIRE1 SPIRE2 SPOCD1 SPTBN1 SPTBN5 SRRM3 ST3GAL2 ST6GALNAC2 STAB1 STAT2 STK25 STK38L SUN1 SYNE1 SYNE2 SYNJ2 SYT17 TACR2 TARP TBC1D9B TBCD TBR1 TBX19 TBX5 TCF4 TCF7L1 TEAD1 TET1 TFAP2A TFAP2C TFAP2E TFCP2L1 TFF3 TFR2 TGM3 THBD THEM5 THTPA TIAM1 TIMD4 TJP1 TLCD1 TLE2 TLK2 TLR3 TMCC2 TMEM106A TMEM139 TMEM200B TMEM37 TMEM59 TNFRSF13B TNFRSF13C TNFRSF19 TNFRSF25 TNIP1 TNKS TNNI1 TNNI2 TNP1 TP53I11 TP73 TPM3 TPO TRADD TRARG1 TRIM72 TRPS1 TRPV3 TSGA10IP TSNARE1 TSPAN18 TTC3 TTLL10 TTLL12 TUBGCP6 UAP1L1 UBR4 UBXN6 UCN UCP2 UGT8 UHRF2 ULBP2 UMODL1 UROS USP28 USP36 VIL1 VILL VPS53 VSX2 WDR81 WDR82 WDR88 WDR97 WEE1 WFDC5 WNK4 WNT1 WNT11 WNT5A WNT6 XXYLT1 ZAN ZAP70 ZBTB18 ZBTB44 ZFHX3 ZFYVE28 ZIC1 ZIC4 ZMYM2 ZMYND15 ZNF586 ZNF7 ZNF705A ZNRF4 ZP1 ZSCAN10 ZSCAN31
Column: vdae023_suppl_supplementary_table_s4.xlsx-Sheet1-DIPG-722

Genes (790): ABCF2 ACAD9 ACBD3 ACIN1 ACSL1 ACTL7B ACTR8 ADAM2 ADAM20 ADAM29 ADAMTS13 ADAMTS5 ADCY8 ADGRA3 ADGRF5 ADH6 ADM ADRB1 ADSL AGXT2 AKR1C3 AKR1D1 ALOX12 AMBN AMY2A AMY2B ANGPTL3 ANKHD1-EIF4EBP3 ANKRD10 ANKRD30BL ANKRD33B ANKRD36 ANKRD61 ANXA2R AP1G2 AP1M2 APOBEC1 APOL5 ARHGAP17 ARHGAP25 ARHGAP44 ARHGAP8 ARHGEF10L ARHGEF33 ARPC2 ARRDC5 ARSI ASPRV1 ATP10B ATP2B4 ATXN2L AXIN2 B4GALT7 BABAM2 BACE1 BAG3 BAK1 BAP1 BAZ2B BCL2L10 BCL6 BEST1 BMP3 BNC2 BNIP1 BOC BPTF BRAP BTNL8 C11orf87 C1QTNF7 C4BPA C9orf57 CABS1 CALN1 CAMTA1 CAPN11 CAPRIN2 CAPZA3 CARD14 CASP10 CATSPERH CATSPERZ CBLN4 CC2D1B CCDC158 CCDC190 CCDC82 CCDC85C CCDC91 CCL20 CCM2L CCN6 CCNY CD14 CD200R1 CD37 CD44 CDC42 CDKN3 CDS2 CDYL2 CELSR3 CEP97 CETN1 CFAP20DC CFHR2 CHAT CHD8 CHID1 CHODL CINP CLDN11 CLDN17 CLDN18 CLDN22 CLDN5 CLDN7 CLDN8 CLEC14A CLEC2A CLEC4C CLIP1 CLPS CLPTM1L CLRN1 CLSTN3 CNDP2 CNGA1 CNMD CNN2 CNR1 COG5 COL12A1 COL21A1 COL24A1 COL4A4 COL6A3 COQ9 COX15 COX7B2 COXFA4L2 CPAP CPNE4 CPNE5 CPNE8 CPTP CR2 CRB3 CRISP2 CRYBA2 CRYGB CST11 CST4 CTAGE1 CTDSP1 CTPS1 CUBN CUL7 CXCL1 CXCL12 CYLD CYP26B1 CYREN DAO DAPP1 DCC DCLRE1C DDAH2 DDB2 DDN DDR1 DDX11 DDX42 DDX55 DHRS9 DHX15 DIAPH1 DKK2 DMP1 DMRTA1 DNAAF10 DNAH10 DNAH3 DNAH6 DNAJB7 DNAJC22 DNASE1L2 DNM2 DOCK7 DOCK8 DPEP2 DPPA2 DPPA3 DPRX DPYSL4 DRC9 DSG1 DUS4L DUSP10 DUSP22 DYNC2I1 EDEM2 EFNA3 EIF2A EIF3D EIF3E EIF3J ELAC2 ELMO2 EMC1 EML4 ENAH ENTPD4 EPB41L4B EPB41L5 EPHA6 ERCC3 ERG ERVV-1 ESAM ESR1 ESR2 ESRRG ETF1 EVA1B EVX1 FAM13A FAM149B1 FAM209A FAM209B FAM81B FASTKD4 FBF1 FBLN7 FBRS FBXL5 FBXL8 FBXO10 FBXO22 FBXW11 FBXW9 FCER1G FCGBP FCHSD1 FGF12 FKBP15 FLAD1 FLNC FN1 FNDC1 FOXI3 FOXL1 FOXO1 FRMD4A FRMD4B FTMT FUS FYRD1 FZD10 FZD2 GATA6 GBP7 GBX2 GCFC2 GCNT1 GCNT2 GCNT7 GCSAML GDA GDNF GFM1 GFRA2 GGN GHITM GHRL GIMAP7 GK2 GLB1L GNAT3 GON4L GPATCH2 GPR141 GPR160 GPR62 GPR65 GPRC5B GRAMD1A GRB7 GREB1 GRIN2A GRM6 GSDMB GSDMC GSKIP GSN GSX2 GTF2H5 H2AC1 H2AC14 H2AC16 H2BC1 H2BC13 H2BC14 H2BC3 H3-5 H3C10 H3C3 H3C6 H4C1 HAAO HAVCR1 HCLS1 HCRTR2 HEATR5B HECTD1 HECTD3 HES3 HNRNPL HNRNPM HOXA1 HOXA2 HOXA4 HOXB3 HOXD1 HOXD3 HRAS HSF4 HSPA2 HSPG2 HTR3D HTR3E HYDIN IDO2 IER3 IFNA1 IFNA13 IFNG IFNL4 IFNW1 IGFLR1 IK IKBKB IL15 IL18RAP IL1R1 IL1RN IL23R IL2RA IL31RA IL33 IL37 INSL4 INTS11 IQCF5 IRAK1BP1 ITGA2B ITIH2 ITPRID1 KAZALD1 KCNG3 KCNN1 KDM2A KDM2B KDM8 KHDC3L KIAA0408 KIAA1217 KIAA1328 KIDINS220 KIF15 KIF23 KIF2B KLC1 KLF2 KLHDC4 KLHL18 KPNA7 KRT34 KRT37 KRT82 KRTAP17-1 KRTAP19-3 KRTAP19-5 KRTAP19-6 KRTAP24-1 KRTAP26-1 KRTAP4-5 KRTAP6-2 KRTAP8-1 KRTAP9-1 KRTAP9-2 LAMB1 LARS1 LBX2 LEUTX LIN37 LIPF LMNTD1 LMO7 LOXHD1 LRAT LRBA LRFN5 LRRC3B LRRC56 LTB4R LTBP2 LTN1 LY6G5B LYAR MAB21L2 MACROD2 MAK MAL MAP3K13 MAP3K7CL MARCHF8 MARF1 MATCAP1 MCF2L MCM3AP MCM9 MCTP1 MDFI MDM4 MEP1A MEPE METTL3 MGAM MISFA MKRN1 MME MMP24OS MMP26 MN1 MOGS MON2 MROH2B MROH8 MRPL36 MRTFA MSH2 MSR1 MT1HL1 MTA3 MTMR10 MTMR14 MTMR9 MTO1 MTUS2 MYADM MYB MYG1 MYH1 MYH13 MYO18B MYOCD NAA11 NABP1 NACA2 NAGPA NANOGNB NAT1 NBEA NBPF15 NEB NEK10 NEMF NETO2 NEURL3 NEUROG1 NF1 NFRKB NIPBL NKAIN2 NLRP2 NLRP3 NLRP7 NOS1 NPC1 NPR3 NPTX2 NR5A2 NSD1 NTF3 NUCB2 OCIAD1 OOSP2 OPRM1 OR10G2 OR10G4 OR10P1 OR13C3 OR2A12 OR2A4 OR2AE1 OR2AG2 OR2K2 OR2Y1 OR3A2 OR4D9 OR51I2 OR52N5 OR52W1 OR5C1 OR6C6 OR6C75 OR6M1 OR8B2 OR9A4 OSBP OTOL1 PARP14 PARPBP PARVB PAX6 PCED1B PCIF1 PCM1 PDE11A PDE6C PDGFRA PDPR PGK2 PHC3 PHF2 PIGR PISD PITPNM1 PJVK PLCL2 PLCZ1 PLD3 PMPCA PMPCB PMS1 PNLIPRP2 POLA2 POLH PPBP PPEF2 PPFIBP1 PPIE PPP1R12A PPP1R14D PPP2R1A PPP2R2A PRAME PRKCSH PRLR PRMT8 PROCA1 PROS1 PRPF40B PRPH PRR15 PRSS53 PSAPL1 PSD PSMB4 PTCD3 PTER PTK2 PTPRB QTRT2 RAB11FIP1 RAB34 RASSF2 RBAK RBM22 RBM39 RBM46 RCAN3 RCN1 REG1B REG3A RELA RFPL2 RFWD3 RFX4 RHBDD1 RILP RIN1 RIOK1 RIPK4 RMND5B RNASE10 RNASE11 RNASE12 RNF167 RNF17 RNF19A RNF207 ROPN1B RPE RPGRIP1 RPP25 RREB1 RRN3 RRP1 RUSF1 RYR2 S1PR4 SACK1A SACK1B SAMD11 SAP130 SART3 SCGB3A1 SDHA SELE SEMA4D SERPINA10 SERPINB3 SERPINB4 SERPINB9 SERPINC1 SETD5 SFXN5 SHISA7 SHOC1 SKOR1 SLC11A2 SLC13A5 SLC14A2 SLC16A11 SLC18A3 SLC19A3 SLC23A2 SLC25A26 SLC2A9 SLC30A5 SLC36A3 SLC3A1 SLC6A2 SLC6A20 SLC6A4 SLC9C2 SLCO1A2 SLCO1B3 SLTM SMYD3 SNAPC5 SNIP1 SNRPC SOX30 SP140L SPART SPATA31D1 SPATA7 SPIC SPIDR SPIRE1 SSH1 SSTR4 ST7L ST8SIA5 STEAP2 SUB1 SULF1 SULT2A1 SUN3 SYCP2L SYNGR3 SYNPO2L SYTL1 TACC2 TACSTD2 TAF1L TAF6 TARM1 TARP TAS2R40 TAS2R8 TBC1D28 TBC1D8 TBL3 TBX18 TCEA3 TEKT5 TET1 TEX10 TEX101 TFG TGFBR3 TGFBR3L THADA THOC1 THOC5 THSD7B TIMD4 TLX2 TMCO6 TMEM150B TMEM17 TMEM200B TMEM45B TMEM59 TMPRSS11A TMPRSS3 TNFAIP6 TNFRSF17 TNFRSF9 TNFSF14 TNP2 TNRC6A TPD52 TRABD2A TRIM22 TRIM34 TRIM5 TRIM58 TRIM72 TRIML1 TRIML2 TRMT1 TRMT44 TRPV1 TRPV5 TRPV6 TSPYL5 TTC3 TTC34 TTN TTPAL TUBG2 TULP4 TUSC1 TUSC3 TVP23B TYW1 UBAC2 UBAP2 UBR4 UCN UGT1A10 UGT1A6 UGT1A7 UGT3A1 UQCRHL URI1 UTP4 VHLL VMO1 VPS25 VSTM5 WDFY4 WDR55 WDR82 WDR91 WDR93 WIPI2 WNK4 WNT6 WSCD2 WWTR1 XPNPEP3 YY1AP1 ZAN ZAR1 ZBTB44 ZC2HC1B ZFP14 ZMYM2 ZNF117 ZNF12 ZNF24 ZNF302 ZNF320 ZNF407 ZNF492 ZNF496 ZNF561 ZNF562 ZNF586 ZNF638 ZNF667 ZNF7 ZNF713 ZNF732 ZNF778 ZNF821 ZNF839 ZP2 ZPBP2 ZSCAN10 ZSCAN23 ZSCAN32 ZSWIM8
Column: vdae023_suppl_supplementary_table_s4.xlsx-Sheet1-DIPG-723

Genes (816): ABCC9 ABCF2 ACAD9 ACBD3 ACIN1 ACP4 ACSL1 ACTA1 ACTL7B ADAM2 ADAMTS13 ADAMTS20 ADAMTS5 ADAMTSL3 ADCYAP1 ADGRG1 ADGRL2 ADH1C ADH6 ADM ADRA1A ADRA2A ADRB1 AGAP2 AGXT2 AJM1 AKAP10 AKR1A1 ALDH1A2 ALDH1A3 ALX1 ALX3 ALX4 AMPD3 ANGPTL3 ANK2 ANKRD18A ANKRD33B ANXA2 ANXA2R AP1G2 AP3M2 APBB1IP APOBEC1 ARHGAP17 ARHGAP29 ARHGEF10L ARMH4 ATOH1 ATP2A1 ATP9B AXIN2 B3GNT2 BABAM2 BAHCC1 BAIAP3 BANP BARHL1 BARHL2 BARX1 BAZ2B BCL6B BDNF BHLHE22 BMP3 BMP4 BNC1 BOC BPTF BRK1 C12orf76 C17orf107 C1QL2 C4BPA C6 C9orf57 CABS1 CALHM6 CAPZA3 CASP10 CATSPERZ CC2D1B CCDC82 CCM2 CCN6 CCNH CCNO CD14 CD151 CD37 CDKN2A CDX2 CEP97 CERKL CFAP20DC CFHR2 CHAT CHD8 CHID1 CINP CLDN11 CLDN22 CLDN5 CLDN7 CLEC14A CLIC6 CNDP2 CNIH3 CNN2 CNR1 COL12A1 COL14A1 COL18A1 COL24A1 COL6A3 COP1 CORO6 CPAP CPNE1 CPNE8 CPTP CRACDL CRACR2B CRB3 CRIP1 CRP CRYBA2 CRYBG1 CTNND2 CXCL12 CXCR4 CYP1B1 CYP26A1 CYP26B1 CYP4B1 CYREN DBX1 DCC DCHS2 DDAH2 DDN DDR1 DDX50 DHX15 DLC1 DLX1 DLX2 DLX3 DLX5 DLX6 DMRT1 DMRT2 DMRT3 DMRTA2 DNAJB7 DNAJC22 DNASE1L2 DOCK7 DPPA2 DPRX DRGX DSG1 DSP DUSP22 DUSP4 DYNC2I1 EBF2 EBF3 EFNA3 EFNA5 EFNB2 EGR3 EHD1 EIF4E3 EME1 EML2 EMX1 EMX2 EN1 ENC1 EOMES EPB41L4B EPHA5 ERCC3 ERG ERLN ERVV-1 ESAM ESPN ESR1 ESRP1 ESRRG ESYT3 ETF1 EVA1B EVX1 EVX2 EYA4 FAM107B FAM193A FAM209A FAM209B FASTKD4 FAT4 FBF1 FBN2 FBXW9 FCRL1 FERD3L FEZF1 FEZF2 FGF10 FGF12 FKBP15 FLAD1 FLI1 FLNC FN3K FOXA1 FOXA2 FOXB1 FOXB2 FOXC1 FOXC2 FOXD3 FOXD4L1 FOXE1 FOXG1 FOXI2 FOXI3 FST FUS FZD1 FZD10 FZD2 FZD7 FZD8 GABRA2 GABRA4 GAD1 GAD2 GATA2 GATA3 GATA4 GATA5 GATA6 GBX2 GC GCM2 GCN1 GCNT2 GCSAML GDF6 GDNF GFI1 GFRA1 GFRA2 GGN GHITM GHSR GIMAP7 GJA3 GJB2 GLIS1 GMPPA GNA14 GNG2 GPR27 GPR62 GPR65 GRB7 GSC GSX2 GTF2H5 GUCA1C GULP1 GYPC H1-3 H2AC16 H2BC13 H3C10 HAND1 HAND2 HBE1 HBG1 HCN1 HECTD1 HELT HES3 HEXB HEY2 HHIP HMX1 HMX2 HMX3 HNF4G HNRNPM HOXA1 HOXA11 HOXA13 HOXA2 HOXA4 HOXA5 HOXA7 HOXA9 HOXB3 HOXB4 HOXB5 HOXB6 HOXB8 HOXC12 HOXC13 HOXC4 HOXC5 HOXD10 HOXD11 HOXD12 HOXD13 HOXD3 HOXD4 HOXD8 HOXD9 HPS1 HPS3 HPSE2 HRAS HS3ST3A1 HS3ST3B1 HS3ST5 HSF4 HSP90AB1 HSPA2 HTR1A HTR1B HTR1E HTR3E HTR7 IGF2BP1 IGF2BP3 IGFBP1 IHH IL16 IL18BP IL18RAP IL23R INSL4 INTS11 IQCF3 IRAK3 IRX4 ISL1 ISL2 ISLR2 ITPKA KAZALD1 KCNC1 KCND2 KCNG3 KCNJ3 KCNJ8 KCNK10 KCNN1 KCTD1 KDM2A KEL KHDRBS2 KIF23 KL KLF4 KLHDC3 KRTAP19-2 KRTAP19-3 KRTAP19-5 KRTAP19-6 KRTAP20-3 LAIR1 LAMB1 LAMP5 LBX1 LCP1 LEF1 LEUTX LHX1 LHX6 LHX8 LHX9 LIN28A LINGO2 LIPF LMO7 LMX1A LMX1B LRBA LRRC3B LRRC56 LSM12 LSR LTB4R LTBP2 LTBP4 LTK LVRN MAB21L2 MAFB MAGI1 MAL MAN1C1 MARCHF8 MBP MCTP2 MDFI MECOM MED6 MEGF8 MEIS1 MEOX2 MEX3A MFF MFSD2B MGA MGAM MGAT4D MKX MLNR MME MMP26 MN1 MNX1 MOCOS MOGS MORC1 MPEG1 MROH2B MRPL36 MRPS16 MRPS17 MRTFA MS4A12 MS4A3 MSC MTA3 MTUS2 MX1 MYB MYG1 MYO1G NAT1 NBEA NBPF15 NBPF9 NCKAP5L NDUFS6 NEFL NEK2 NELL1 NEUROD1 NEUROG2 NEUROG3 NHSL1 NIBAN3 NKX1-2 NKX2-1 NKX2-3 NKX2-4 NKX2-5 NKX2-6 NKX2-8 NKX3-2 NKX6-2 NLRP2 NLRP3 NLRP7 NMT1 NOB1 NPAS2 NPBWR1 NPM2 NPR3 NPY NR2E1 NR2F2 NR2F6 NR5A2 NRN1 NRXN3 NSD1 NUP188 NXNL2 NYNRIN OLIG2 OLIG3 ONECUT1 ONECUT2 OOSP2 OR13C3 OR13C8 OR13D1 OR2A12 OR2AE1 OR2C3 OR2G2 OR2G3 OR2T11 OR2Y1 OR4D11 OR4D6 OR4D9 OR51B4 OR51B5 OR51D1 OR51E1 OR51E2 OR51F1 OR51I2 OR51L1 OR52A5 OR52I2 OR52N4 OR52N5 OR52W1 OR5A2 OR5AP2 OR6C6 OR6C75 OR6F1 OR6K2 OR6N2 OR8H1 OR9A4 OSR2 OTP OTX1 OXTR P2RY2 PAPLN PARP14 PAX1 PAX3 PAX6 PAX7 PAX9 PCED1B PCIF1 PCSK9 PDE4D PDGFRA PDX1 PDZD2 PEAR1 PFKFB2 PGK2 PGR PHAF1 PHF2 PHOX2A PHOX2B PIP5KL1 PITX2 PLCXD3 PLCZ1 PLEC PLEKHG5 PMPCB PMS1 POLA2 POLG2 POLH POU4F1 POU4F2 POU4F3 PPIE PPP1R12A PPP1R3G PRAC1 PRAC2 PRDM12 PRDM13 PRDM14 PRDM16 PRDM6 PRDM8 PROB1 PROCA1 PROK2 PRPH PRR15 PRR27 PRSS16 PSMB1 PSMB4 PTF1A PTGER1 PTGER4 PTPRB PTPRN2 PUM1 PYDC1 QTGAL QTRT2 RAB34 RASSF10 RAVER1 RBM39 RCN1 REX1BD RFX4 RFX8 RGMA RGS20 RGS9BP RILP RIN1 RIN3 RIOK1 RIPK4 RMND5B RNF149 RNF166 RNF167 RNF19A RNF39 ROBO3 RPL5 RPP25 RSPO2 RUNX1 RUNX2 RUNX3 S1PR4 SAMHD1 SART3 SATB2 SCGB3A1 SCIMP SDR42E1 SEMA4D SERAC1 SERPINB3 SERPINB4 SERPINB7 SFMBT2 SFRP1 SFRP2 SH2D4A SHH SHISA2 SHISA3 SHISA7 SHISA9 SHOX2 SIM1 SIM2 SIX1 SIX2 SIX6 SKAP2 SKOR1 SKOR2 SLC17A6 SLC18A3 SLC25A10 SLC32A1 SLC35D3 SLC6A5 SLFN12L SLFN13 SLU7 SMAP2 SMCO1 SMYD3 SNRNP35 SOCS2 SOX10 SOX14 SOX17 SOX18 SOX7 SP140L SP5 SP6 SP8 SP9 SPAG6 SPATA31G1 SPHKAP SPINT2 SPIRE1 SPRR2A SPTBN1 SRR ST6GALNAC2 STAG3 STARD13 STATH STK3 SULT2A1 SYNGR3 SYT6 TAC1 TACSTD2 TAF1L TAF8 TAFA4 TAL1 TAS2R40 TBR1 TBX1 TBX18 TBX2 TBX20 TBX3 TBX4 TBX5 TBXT TCEA3 TCF4 TCF7L2 TENM3 TET1 TEX10 TEX101 TFAP2A TFAP2B TFAP2C TFAP2D TGFBR3L THBD THSD7B TIMMDC1 TJAP1 TLE4 TLR2 TLX1 TLX2 TLX3 TMEM132C TMEM132E TMEM176A TMEM176B TMEM200B TMEM59 TNFRSF10A TNFRSF10D TNFSF14 TOX2 TP73 TPD52 TRABD2A TRAT1 TRIM22 TRIM43B TRIM58 TRIM72 TRIML2 TSSK2 TTC3 TUBG2 TUSC3 TVP23B TVP23C TVP23C-CDRT4 TWIST1 TXNRD1 UCN UGT1A10 UGT1A3 UGT2B4 UGT3A1 ULBP1 UNC5D UNCX UPF3A USP17L4 UTP4 VAX1 VGLL2 VPS25 VSX1 VSX2 WDFY4 WDR82 WFDC2 WNK4 WNT16 WNT3 WNT5A WNT6 WNT7B WRAP73 WT1 WWTR1 XPNPEP3 YY1AP1 ZAR1 ZBTB18 ZC3H3 ZFHX4 ZIC1 ZIC2 ZIC4 ZIC5 ZMAT2 ZNF229 ZNF24 ZNF302 ZNF320 ZNF560 ZNF562 ZNF577 ZNF655 ZNF7 ZNF705A ZNF728 ZPBP2 ZSCAN10 ZSWIM8
Column: vdae023_suppl_supplementary_table_s4.xlsx-Sheet1-DIPG-724

Genes (823): AASDH ABCC1 ABCF2 ABLIM1 ACACA ACACB ACAD9 ACBD3 ACE ACTA1 ACTL7B ACTR8 ADAM2 ADAMTS13 ADAMTS5 ADAMTSL1 ADGRF5 ADIPOR1 ADRA1A ADSL AGA AGO1 AGXT2 AIFM2 AKR1A1 AKR1D1 AKR1E2 ALDH3A2 ALOX12 ALOX5AP ANAPC11 ANAPC4 ANGPTL3 ANKHD1-EIF4EBP3 ANKRD30BL ANKRD36 ANKRD6 ANKRD61 ANKS1A ANKS3 AP1M2 AP4B1 APBB1IP APLP2 APOBEC1 APOL5 APOM ARFGEF1 ARHGAP17 ARHGAP8 ARHGEF11 ARHGEF18 ARHGEF33 ARMH4 ARPC2 ASPRV1 ASRGL1 ATAD3B ATG14 ATG2A ATG4B ATIC ATP13A3 ATP2A2 ATP2B4 ATP6V0A1 ATXN2 ATXN2L AVIL B4GALT7 BAK1 BANP BAP1 BAZ2A BBS1 BBS9 BCL7B BLTP3A BNC2 BNIP1 BORCS8-MEF2B BPTF BRD8 BRDT C19orf18 C1QTNF7 C1S CAMK2G CAMKK2 CAMSAP3 CAMTA1 CAPN5 CAPRIN2 CAPZA3 CARD8 CARM1 CASP2 CASP8 CATSPERH CC2D1B CCDC57 CCDC82 CCDC91 CCN6 CCNL2 CCNY CD14 CD37 CD44 CDK5RAP2 CDS2 CELSR3 CEP104 CEP89 CERK CFAP141 CFAP20DC CFAP298 CFAP91 CFHR2 CHD6 CHD8 CHFR CHID1 CHMP7 CHODL CHRD CIAPIN1 CINP CLCN7 CLDN11 CLDN22 CLDN5 CLDN8 CLEC2A CLEC4C CLIC5 CLINT1 CLIP1 CLPS CLPTM1L CLSTN3 CNOT3 COL24A1 COL2A1 COLGALT1 COPS5 COQ8A COQ9 CORO2A COX7B2 CPAP CPNE7 CPNE8 CPSF1 CR2 CREM CRYZL1 CSPP1 CTAGE1 CTRL CUBN CUL4A CUL7 CUL9 CYP11A1 CYTH1 DBNL DCAF1 DCLRE1C DDX11 DDX19A DGCR8 DHRS9 DHX15 DHX32 DHX33 DHX40 DHX9 DIAPH1 DLEC1 DNAH10 DNAH3 DNAJB7 DNM2 DNMT1 DONSON DPEP3 DPPA2 DPPA3 DQX1 DRC9 DSG1 DVL2 DYNC1H1 E2F7 EBLN1 EDC4 EDRF1 EFCAB6 EFNA3 EHMT2 EIF2A EIF2AK1 EIF2AK2 EIF3A EIF3D EIF5B ELAC2 ELMO2 ELP1 EMC1 EME1 EML4 ENAH ENC1 ERCC2 ERCC3 ERCC4 ERG ERGIC1 ESAM ESPL1 ESR1 ESR2 ETF1 EVA1B EXOC2 EXOSC9 F2RL1 FAH FAM149A FAM149B1 FAM193A FAM193B FAM209A FAM209B FAM20A FAM234A FANCA FASTKD4 FAT1 FAT4 FBF1 FBN3 FBXL13 FBXL5 FBXO11 FBXO42 FBXO46 FBXW11 FCAMR FCHO2 FCHSD1 FERD3L FGD6 FHAD1 FKBP15 FLAD1 FLNC FRMD1 FRMD4A FRMD4B FRMPD2 FRYL FRZB FSTL1 FUCA2 FUT5 FYRD1 FZD10 FZD2 GABPB2 GARIN4 GARNL3 GATA2 GBA2 GCFC2 GCLC GCM1 GCNT1 GCNT2 GCSAML GDA GDNF GFRA2 GGT7 GHRL GIGYF2 GIMAP7 GK2 GLB1L GNG2 GOLGA2 GOLGA5 GON4L GPATCH1 GPBP1L1 GPR141 GPRC5B GRAMD1B GRB7 GREB1 GRIP1 GSDMB GSDMC GSN GTF2H5 GTSE1 H2AC1 H2AC16 H2BC1 H3-4 HAVCR1 HCLS1 HECTD3 HES3 HEXB HMGA2 HNRNPC HNRNPL HNRNPM HOXA1 HOXD3 HPS3 HSF4 HSPG2 ICA1L IDO2 IFT140 IFT38 IGSF5 IL16 IL18BP IL18RAP IL23R IL2RA IL31RA IL37 IL6ST IMMT IPO11 IPO13 IPO4 IQGAP1 IRAG1 ITGA2B ITGA7 ITPR1 ITPRID1 ITSN1 IVD KARS1 KAT14 KDM1B KDM2B KDM8 KIAA0408 KIAA0586 KIAA1217 KIDINS220 KIF13A KIF15 KIF20B KIF23 KIF2B KLC1 KLF4 KLHDC4 KLHL18 KPNA7 KRABD3 KRI1 KRT36 KRT82 KRTAP19-3 KRTAP19-5 KRTAP19-6 KRTAP24-1 KRTAP26-1 KRTAP6-2 KRTAP8-1 KRTAP9-2 LAMA1 LARS1 LAT LETM1 LIMCH1 LIN37 LIPF LMNTD1 LMO7 LOXHD1 LRBA LRSAM1 LTV1 LUC7L LY6G5B LY6G6F LYAR LYG1 LYG2 MAB21L2 MACROD2 MANSC1 MAP3K13 MAP3K7CL MAP4 MARCHF8 MARF1 MARK3 MARK4 MARVELD2 MATCAP1 MAU2 MCM3AP MDN1 MED15 MED25 MEIOSIN METTL3 MGAM MGAT4D MIA3 MICAL3 MISFA MKRN1 MLH1 MMP1 MMP26 MN1 MOGS MROH8 MRRF MS4A12 MSH2 MSR1 MT1HL1 MTFR1 MTG1 MTMR10 MTMR14 MTO1 MTUS2 MYB MYO10 MYO1H MYSM1 NAA11 NAA40 NABP1 NACA2 NADK NAGPA NANS NASP NBPF15 NCKAP5L NDE1 NDST2 NDUFS3 NEB NECAP2 NELL1 NEMF NETO2 NEXN NFASC NFATC2IP NFKBID NIPAL3 NIPBL NKAIN2 NKX2-2 NLRC3 NLRP3 NODAL NOL6 NOP53 NPC1 NSD1 NSD2 NUCB2 NUP188 ODAD3 ODF1 OOSP2 OR11A1 OR2AE1 OR2AG2 OR2Y1 OR4D9 OR51I2 OR6C75 OR6M1 OSBP OSBPL7 P4HB PABPC1L PAN2 PARP2 PARPBP PARVB PASK PAX6 PBRM1 PCBP2 PCCB PCDHGC3 PCIF1 PCM1 PDE11A PDE6C PDGFA PDPR PDZD2 PGAP3 PHAF1 PHF10 PHF2 PHYKPL PIGS PIK3CD PISD PITPNM1 PKLR PLCG1 PLD3 PLEC PLXNA1 PMP22 PMPCA PMPCB PMS1 PMS2 PNLDC1 POFUT2 POLA2 POLG2 POLH POLR1A POPDC2 PPBP PPEF2 PPFIBP1 PPP1R14D PPP1R16A PPP1R36 PPP2R1A PPP2R5D PPP6R3 PPT1 PRAME PRDM10 PRH2 PRKACA PRKD3 PRLR PRMT7 PRMT8 PRPF40B PRR15 PRR18 PRSS53 PRSS55 PSEN1 PTCD3 PTK2 PTK7 PTPMT1 PTPRA QTRT2 RAB19 RAD51AP1 RAD52 RAD54L2 RALGDS RASSF2 RAVER2 RBAK RBM17 RBM22 RBM39 RCAN3 RDH13 REC114 REP15 RETSAT RFWD3 RFX4 RIOK1 RIOK3 RLF RMND5B RNASE11 RNASE12 RNF123 RNF17 RNF19A RNF213 ROPN1B RPE RPGRIP1 RPP25 RREB1 RRN3 RRP1 RRP12 RUBCN RUSF1 RYR2 SACS SAMHD1 SAMM50 SAP130 SART3 SBF2 SCIMP SDHA SEC16A SEC23IP SEC61A1 SELE SELENOO SEMA4D SERAC1 SERPINA10 SETD5 SETX SFXN5 SGPL1 SLC11A2 SLC14A2 SLC16A11 SLC25A26 SLC25A30 SLC27A6 SLC2A9 SLC30A5 SLC35E2B SLC3A1 SLC44A2 SLC5A9 SLC6A16 SLCO1B3 SLTM SMARCA4 SMIM31 SMPD4 SMYD3 SNRNP200 SNX10 SOAT1 SOS1 SP9 SPART SPATA21 SPATA25 SPATA31D1 SPIDR SPMIP10 SRCAP SRP68 SRR ST7L ST8SIA5 STAG3 STEAP2 STK17B SULF1 SUN3 SUPT5H SYCE1L SYCP2L SYNE2 SYNPO2L SYTL1 TADA3 TAF6 TAFA4 TANC2 TARP TAS2R14 TAS2R31 TAS2R40 TBC1D8 TBL3 TCOF1 TEAD3 TEP1 TEPSIN TEX101 TFIP11 TGFBR3 TGFBR3L THOC5 THOP1 THSD4 THSD7B TIMM50 TMCO6 TMEM150B TMEM163 TMEM17 TMEM176A TMEM176B TMEM200B TMEM89 TMPRSS3 TNIP3 TNP2 TNRC6A TOP3A TOP3B TPM3 TRAP1 TRAPPC10 TRAPPC9 TRERF1 TREX1 TRH TRIM22 TRIM33 TRIM72 TRIML1 TRIML2 TRMT1 TRMT44 TRPM7 TRPV1 TRPV5 TSNAXIP1 TTC17 TTC3 TTLL5 TTPAL TUBG2 TUBGCP5 TUSC3 TXNRD1 UBA6 UBAP2 UBE2J2 UBE3B UBE3C UBR2 UBR4 UCN UGT1A10 UGT1A6 UGT1A7 UNC45A UNC5D UPF3A UQCRC2 UQCRHL UROS USP19 USP30 USP33 USP36 USP42 UTP4 UVRAG VAMP4 VARS1 VARS2 VHLL VPS16 VPS25 WAPL WASHC2C WDFY4 WDR90 WDR91 WFDC2 WFS1 WIPI2 WNK4 WNT16 WTAP WWC2 WWTR1 XPNPEP3 XRRA1 XYLB YARS1 YLPM1 YY1AP1 ZC2HC1B ZC3H14 ZC3H18 ZC3HAV1 ZFP14 ZGLP1 ZIC1 ZMYM2 ZNF114 ZNF117 ZNF142 ZNF320 ZNF382 ZNF384 ZNF517 ZNF586 ZNF611 ZNF638 ZNF655 ZNF668 ZNF7 ZNF713 ZNF761 ZNF778 ZNF789 ZNF813 ZNF821 ZNF839 ZP2 ZP3 ZSCAN23 ZSCAN25 ZSWIM8 ZZEF1
Column: vdae023_suppl_supplementary_table_s4.xlsx-Sheet1-DIPG-725

Genes (804): ABCA7 ABCC9 ACACA ACAD9 ACBD3 ACTA1 ACTL7B ACTR6 ADAM2 ADAMTS13 ADCY4 ADH1C ADH6 ADM ADRA1A ADSL AGAP2 AGXT2 AKR1A1 ALDH1A3 ALOX12 ALOX5AP ALX1 AMPD3 ANGPTL3 ANKMY1 ANKRD18A ANKRD30BL ANXA2 ANXA2R AP1G2 AP1M2 AP3M2 APBB1IP APCS APOBEC1 APOD APOM APTX AQP8 ARHGAP17 ARHGAP25 ARHGAP29 ARL5A ARMH4 ARSI ATOH1 ATP2A1 ATP2B4 ATP9B AXIN2 B4GALNT2 B4GALT7 BAG3 BAHCC1 BANP BARHL1 BAZ2B BBS1 BCL2L10 BCL6 BCL6B BLTP3A BMP3 BNC1 BNC2 BNIP1 BOC BPTF BRAP BRK1 BTNL8 C10orf90 C19orf18 C19orf47 C1QL2 C1QTNF7 C2 C4BPA C9orf57 CA14 CABS1 CAPN11 CAPZA3 CASP10 CASP8 CATSPERH CATSPERZ CBX4 CC2D1B CCDC122 CCDC82 CCM2L CCN6 CCNO CCNY CD14 CD1A CD37 CDH7 CDKN3 CELSR3 CEP97 CERKL CFAP20DC CFAP52 CFAP77 CFHR2 CGB7 CGB8 CHAT CHD8 CHID1 CHMP7 CHODL CHRD CIDEA CIDEB CINP CKM CLDN10 CLDN11 CLDN17 CLDN18 CLDN5 CLDN8 CLEC14A CLEC4C CLPS CNIH3 CNN2 CNOT10 CNR1 COL12A1 COL24A1 COL4A4 COL6A3 COL7A1 COPS6 COPS7B COQ4 COQ9 CORO6 COX7B2 COXFA4L2 CPNE5 CPNE8 CPT1A CRACDL CRACR2B CRB3 CRMP1 CRP CRYBA2 CRYBG1 CTAGE1 CTDSP1 CUL7 CXCL12 CXCR4 CYP11A1 CYP1B1 CYP26B1 CYP2B6 CYP2D6 CYP4B1 CYREN CYSLTR2 DBX1 DCHS2 DDAH2 DDB2 DDN DDX46 DGUOK DHRS3 DHRS9 DHX15 DHX33 DLC1 DLX1 DMPK DMRT1 DMRTA2 DNAAF10 DNAJB7 DNAJC22 DNAJC28 DNMT1 DOCK7 DPEP2 DQX1 DRC9 DSP DUS1L DUSP10 DUSP22 DYNC2I1 DYNLT5 EBF2 EBF3 EDC4 EFNA3 EFNB2 EFS EGR3 EIF3E EIF3J ELMO2 ELOA2 ELP3 EMC1 EML4 EOMES EPB41L4B EPHA5 EPHA7 ERCC3 ERG ERVV-1 ESAM ESR1 ESR2 ESRRG ETF1 ETV7 EVA1B EVX1 EVX2 FAM107B FAM13A FAM167A FAM209A FAM209B FAM229A FASTKD4 FAT4 FBF1 FBRS FBXL12 FBXL8 FBXO10 FBXW9 FCGBP FCRL1 FCRL2 FEZF1 FGF11 FGF12 FLAD1 FLI1 FLNC FN3K FOXB1 FOXB2 FOXC2 FOXD3 FOXE1 FOXG1 FRMD4B FRZB FUT5 FZD1 FZD10 FZD2 FZD7 GARIN4 GATA2 GATA4 GBA2 GC GCM2 GCNT2 GCSAML GDF6 GDNF GFI1 GGN GHITM GHRL GIMAP7 GIPR GJB2 GK2 GLB1L GLT6D1 GMPPA GNAI2 GNAT3 GNGT1 GPATCH2 GPR141 GPR37 GPR62 GPR65 GRAMD1A GRB7 GRM6 GSC GSDMC GSN GSX2 H1-0 H1-3 H2AC16 H2BC10 H2BC13 H3C10 HBE1 HBG1 HCAR1 HCN1 HDHD3 HECTD3 HES3 HES5 HES7 HNF4G HOXA1 HOXA5 HOXB3 HOXB4 HOXB5 HOXC4 HOXC5 HOXD3 HOXD4 HOXD9 HPS3 HPSE2 HRAS HRK HS3ST3B1 HS3ST5 HSF4 HSP90AA1 HSPA2 HTR1B HTR3C HTR3D HTR3E IFNA1 IFNA13 IHH IL18RAP IL23R IL37 IMMT INSL4 INSRR IPO4 IQCF1 IQCF3 IQCF5 IRAK3 IRF4 IRX5 ISL1 ITK ITPRID1 KCNG3 KCNJ15 KCNN1 KCTD1 KDM2B KIDINS220 KIF23 KIF2B KIF4B KLF1 KLF2 KLF4 KLF5 KLHDC3 KLHDC4 KLHL12 KPNA7 KRT26 KRT27 KRT34 KRTAP17-1 KRTAP19-3 KRTAP19-5 KRTAP19-6 KRTAP20-2 KRTAP20-3 KRTAP4-6 KRTAP6-2 KRTAP8-1 KRTAP9-2 LACC1 LAIR1 LAIR2 LBX2 LDHA LEAP2 LEUTX LHX6 LHX8 LHX9 LIN28A LMO7 LOXHD1 LPAR1 LRBA LRRC56 LSM12 LTB4R LTBP2 LTBP4 LUC7L2 LVRN LY6G6C MAB21L2 MAEL MAFB MBOAT4 MCM10 MCM9 MDFI MDM4 MECOM MEF2B MEGF8 MEX3A MFF MFSD2B MGA MGAM MLANA MLXIPL MMP26 MN1 MNX1 MPIG6B MPP7 MRI1 MROH2B MRPL36 MRPS16 MS4A12 MS4A13 MS4A15 MS4A3 MSTO1 MT1HL1 MTA3 MTMR14 MTMR9 MTUS2 MYG1 MYH1 N4BP3 NAA11 NAA60 NABP1 NACA2 NADK NAPSA NAT1 NDUFS6 NELL1 NETO2 NEUROD1 NEUROG1 NEUROG3 NFIX NIBAN3 NIPBL NKX2-6 NKX6-2 NLRP2 NLRP3 NLRP7 NMRK2 NMT2 NOP53 NOP9 NR5A2 NRG4 NRN1 NTF3 NTRK1 NUDC NUDT12 NUP188 NXNL2 OLIG2 OOSP2 OR11L1 OR13C8 OR2AE1 OR2C3 OR2G2 OR2G3 OR2T11 OR2Y1 OR3A2 OR4D11 OR4D6 OR4D9 OR51I2 OR52N5 OR5A2 OR5AC2 OR5AP2 OR6C6 OR6C75 OR6F1 OR6K2 OR6K6 OR6N1 OR7C2 OR7G2 OR8B2 OR8H1 OR9A4 ORM2 OSR2 OTP OTX1 OXTR PARP11 PARP14 PARP15 PAX6 PAX9 PCCB PCDH8 PCIF1 PDCD1LG2 PDE6C PDGFA PDGFRA PEAR1 PGK2 PHC3 PHF2 PHOX2A PHOX2B PIGR PIP PIP5K1B PIP5KL1 PITX2 PLCL2 PLCZ1 PLEC PLXNB2 PMPCB PMS1 PNLDC1 PNO1 POFUT2 POLR2C POM121L12 POTEF POU4F1 POU4F3 PPBP PPIE PPP1R14D PPP1R36 PPP2R1A PRDM12 PRDM6 PRDM8 PRKACA PRLR PRMT7 PROCA1 PRPF3 PRPH PRR15 PRSS55 PSG8 PSMB4 PSMC3 PTGER1 PTGER4 PTPRN2 PTTG1IP PYDC1 QTRT2 RAB34 RAB43 RALGAPA2 RASSF10 RBAK RBM22 RCN1 RESP18 RETN RFX4 RFX8 RGS20 RIOK1 RIPK4 RNASE11 RNASE12 RNF207 RNF39 ROBO3 ROPN1B RPL5 RPP25 RRP1 RSPO2 RTEL1 RUNX1 RUNX3 SACK1H SAMD11 SANBR SART3 SATB2 SCGB3A1 SDR42E1 SEC13 SEC16A SELE SENP3 SEPTIN10 SERPINA10 SERPINB3 SERPINB4 SERPINB7 SFMBT2 SFXN5 SH2D4A SHH SHISA7 SIM1 SIRPD SIRT2 SIX1 SIX5 SKOR1 SKOR2 SLC16A11 SLC18A3 SLC25A10 SLC25A24 SLC2A9 SLC30A5 SLC35E2B SLC35G3 SLC36A3 SLC3A1 SLC50A1 SLC6A16 SLC6A20 SLC6A4 SLCO1B3 SLU7 SMCO1 SMYD3 SNAPC5 SNIP1 SNRPC SOWAHA SOWAHC SOX10 SOX14 SOX18 SP5 SP8 SP9 SPATA45 SPATA7 SPIRE1 SPOCK2 SPTBN1 SRCAP SS18L1 SSH1 ST6GALNAC1 ST7L STAG3 STATH STK3 STX8 SULT2A1 SUN3 SYCP2L SYK SYNPO2L SYT6 SYTL1 TACC2 TAF6 TAFA4 TAL1 TAS2R40 TAS2R8 TBR1 TBX2 TBXT TCEA3 TCF4 TCF7L2 TCP10L TEKT5 TET1 TEX101 TFAP2A TFAP2B TFAP2C TGFBR3 TGFBR3L THBD THSD1 THSD7B TIMD4 TLX1 TLX2 TMCO6 TMEM102 TMEM106A TMEM150B TMEM184A TMEM200B TMEM207 TMEM219 TMEM45B TMEM59 TMEM89 TNFAIP6 TNFRSF10A TNFRSF10D TNFSF14 TNS4 TPD52 TRABD2A TRAT1 TRIL TRIM43B TRIM58 TRIM72 TRIML1 TRIML2 TRPV5 TRPV6 TSLP TSPYL5 TSSK2 TSSK3 TTC3 TTPAL TUBG2 TUBGCP5 TXNRD1 TYW1 UBE2V2 UBQLNL UCN UGT1A10 UGT1A3 UGT1A6 UGT3A1 UPP1 UROS USHBP1 VARS2 VMO1 VPS25 VPS37B VPS51 VSTM1 VSX1 WDR90 WFDC2 WIPI2 WNK4 WNT10B WNT2B WNT3 WNT6 WRAP73 WWTR1 XPNPEP3 ZAN ZAR1 ZFP14 ZIC1 ZIC2 ZIC4 ZMYM2 ZNF117 ZNF24 ZNF286A ZNF30 ZNF445 ZNF562 ZNF586 ZNF662 ZNF7 ZNF710 ZNF821 ZPBP2 ZSCAN10 ZSCAN22 ZSCAN32 ZSWIM8
Column: vdae023_suppl_supplementary_table_s4.xlsx-Sheet1-DIPG-726

Paper: PMC10926944 (part 8 of 10)
